Paper: PMC11642154
Gene lists read by software from the paper's tables and supplementary files (Rummagene). Names were converted to human gene symbols, whatever the organism studied; row order is not kept.

Column: jcm-13-07317.nxml-Table_4-Cytokines
Genes (18): YES1, IL7, VEGFA, IL1B, IL10, IL13, EGF, CSF3, IL5, IL7R, CCL2, IL4, IL15, IL17A, IL3, CSF2, IL6, IL2
